Paper: PMC10253303
Source: Rummagene, which extracts columns of genes from supplementary tables. Genes are given as human symbols even where the study used another organism, and not in the table's order.

Column: ijms-24-09383.nxml--Gene_Symbol
Caption: span an exon-exon junction to avoid genomic DNA. The primers information is shown in **Table 1**  Primers used for RT-PCRCYP11A1AHCYL2UPK1BWWC2TGF-β2SEMA3ACA2TGFBIPTHLHGAPDH18S
Genes (9): WWC2, TGFBI, GAPDH, UPK1B, SEMA3A, PTHLH, AHCYL2, CYP11A1, CA2
